Source: Rummagene, which extracts columns of genes from supplementary tables. Genes are given as human symbols even where the study used another organism, and not in the table's order.

Genes (31): AQR BUD13 DDX24 DDX3X EFTUD2 FMR1 FXR1 FXR2 GRWD1 IGF2BP1 IGF2BP2 LIN28B METAP2 MTPAP NOLC1 PABPC4 PRPF8 PUM1 RBM15 RPS3 SAFB2 SF3B4 SND1 SRSF1 SRSF7 TRA2A U2AF2 UCHL5 UPF1 YBX3 ZNF800
Column: 41467_2026_76131_MOESM1_ESM.pdf-1-ZNF622

Genes (12): BUD13 DDX24 FMR1 GRWD1 MTPAP PRPF8 PUM1 RBM15 UCHL5 YBX3 ZNF622 ZNF800
Column: 41467_2026_76131_MOESM1_ESM.pdf-2-Unnamed_7

Genes (6): DDX6 EIF3A EIF3B EWSR1 FXR2 RBM5
Column: 41467_2026_76131_MOESM1_ESM.pdf-5-USP10

Genes (6): CSNK1A1 NOP10 OAS3 RPS6KA1 SACK1H SUB1
Column: 41467_2026_76131_MOESM1_ESM.pdf-5-STXBP2VAMP3

Genes (6): ABCF1 CHD4 ENY2 HAT1 MOGS NKRF
Column: 41467_2026_76131_MOESM1_ESM.pdf-5-Unnamed_1

Genes (1129): A2ML1 ABAT ABCA1 ABCA12 ABCC3 ABHD15 ABHD17A ABHD8 ABI3BP ACAA1 ACAA2 ACACB ACADL ACADS ACBD4 ACBD5 ACBD7 ACKR3 ACOT1 ACOT13 ACOT2 ACOX1 ACSBG1 ACSS3 ADAM15 ADCYAP1R1 ADD3 ADGRA3 ADGRB1 ADGRG1 ADHFE1 ADIRF ADM ADORA2B AEBP1 AGPAT3 AGPAT5 AHDC1 AHNAK AK3 AKAP1 AKR1C3 AKT1S1 ALAD ALDH1L1 ALDH2 ALDH6A1 ALDH7A1 AMOT ANG ANGPTL4 ANKFY1 ANKRD34A ANKS1A ANO6 ANTXR1 ANTXR2 ANXA1 APC2 APCDD1 APH1A APH1B APLN APLNR APOB APOBEC3G APOE AQP4 AQP5 AQP6 ARHGAP31 ARHGAP42 ARHGEF12 ARHGEF26 ARHGEF6 ARID5B ARK2C ARL6IP4 ARMC12 ARSF ASAP3 ASB1 ASCL1 ASIC1 ASIC4 ASPH ASRGL1 ATAD3A ATOSB ATP13A4 ATP1A2 ATP1B2 ATP23 ATXN1 ATXN1L AUTS2 AXIN2 AXL B3GLCT B3GNT5 BAALC BARD1 BBS1 BCL2 BCL2L2 BDH2 BHLHE23 BHLHE40 BIRC7 BMAL1 BMAL2 BMP2K BMP7 BMPR1A BMPR1B BNC2 BRD3OS BRINP2 C10orf143 C11orf87 C12orf71 C16orf89 C17orf114 C19orf44 C1GALT1C1L C1QL1 C1QTNF5 C1R C1RL C1S C2CD2 C3orf52 C3orf70 C4A C4B C4orf36 C6orf62 CABCOCO1 CABLES1 CACNA1C CACNA1D CACNA1S CADM2 CAPN2 CARMIL1 CASP7 CASTOR1 CBL CBY1 CCDC14 CCDC163 CCDC28B CCDC71L CCDC85A CCDC97 CCND3 CCSAP CD109 CD300LG CD44 CD81 CD82 CD99 CDC14A CDH2 CDH24 CDK2AP1 CDK2AP2 CDKL5 CDYL CEBPB CEBPD CEP112 CERS1 CFI CHCHD5 CHDH CHLSN CHML CHPT1 CHRM3 CHST10 CHST12 CHST6 CHST7 CIPC CKB CKLF CLDN10 CLEC3A CLEC3B CLEC9A CLIC5 CLPP CLU CMA1 CMTM3 CMTR1 CNN3 CNTD1 CNTFR CNTN5 COL23A1 COL5A1 COL6A5 COMMD7 COMT COQ10A COX7B2 CPAMD8 CPE CPLANE2 CPNE8 CRADD CRB1 CRB2 CREB3 CRH CRISPLD1 CRKL CRLS1 CRTAP CSRP1 CST3 CT55 CTDNEP1 CTDSP1 CTDSPL CTLA4 CTNNA2 CTNND2 CTSH CXCL5 CYBRD1 CYP4F11 CYP4F2 CYRIA DAG1 DALRD3 DBI DBX2 DCAF12 DCAF4L1 DCAF5 DCHS1 DCP1B DDAH1 DDAH2 DDIT4L DDR1 DDR2 DECR1 DENND1B DENND2B DENND5A DESI1 DFFA DHX33 DHX57 DIPK1C DMBX1 DMPK DNAAF19 DNAJC10 DNAJC15 DNASE2 DNPEP DOCK7 DOLK DPY30 DPYSL3 DRC11 DSC2 DTNA DTX1 DYNLT1 E2F5 EAF2 ECE1 EDEM1 EDN3 EDNRB EFCAB14 EFNB1 EGF EGFR EGLN3 EHD2 EHF EHMT2 EI24 EIF4EBP1 EIF4G1 ELOVL2 ELP5 EMILIN1 EMP1 EMP2 EMP3 EMX2 ENAH ENDOU ENHO ENTPD2 EPM2A ERBB2 ERLIN2 ERMAP ETHE1 EYA2 F3 FAAP20 FAM107A FAM120AOS FAM168A FAM181A FAM193B FAM199X FAM240C FANCG FAP FAR2 FBLN5 FBXL17 FBXO2 FBXO30 FBXW4 FGD6 FGF11 FGFBP3 FGFR3 FGFRL1 FHIP2A FIBIN FIGN FJX1 FKBP10 FKBP5 FMN2 FOXB1 FOXD3 FOXO1 FOXRED2 FRMPD4 FSBP FSD1L FSTL3 FUBP3 FUT9 FUZ FXYD1 FXYD3 FYCO1 FYN FZD10 GABBR2 GAGE12B GAGE2E GALNT3 GALNT4 GAN GAREM2 GASK1B GBP3 GCGR GCSH GDF1 GFPT2 GGACT GID8 GJA1 GJB6 GJC3 GLDC GLI1 GLI3 GLIS3 GLUD1 GLUL GMEB2 GMNN GNA12 GNAI2 GNG12 GNL1 GOLGA7B GOLIM4 GOLM2 GPAM GPC4 GPKOW GPM6A GPR137B GPR156 GPR37L1 GPR75 GPT2 GRAMD1C GRAMD2B GRID1 GRIFIN GRK5 GSDME GSTM1 GTF2H4 GUCD1 H1-7 H2AC20 HAAO HADHA HADHB HDAC1 HDDC3 HECA HEPACAM HEPH HEPN1 HIC1 HIF3A HIGD2A HINT2 HIP1R HIPK3 HIVEP2 HLF HMG20A HMGN1 HMGN5 HMX1 HNF4G HPR HPSE2 HS2ST1 HS6ST1 HSD17B6 HSD17B8 HSDL2 HSF1 HSPB1 HSPB6 HSPB8 HTRA1 HYI ID3 IDH2 IFT38 IGDCC4 IGFBP5 IGIP IL17D IL17RB IL20RA IL33 INAVA INHBB INPPL1 INSYN1 IQCK IRAG1 ITGB4 ITGB8 ITPK1 ITPKB ITPRID1 ITPRID2 JAM2 KALRN KANK2 KAT2B KCNE4 KCNE5 KCNJ10 KCNJ14 KCNJ16 KCNK17 KCNMA1 KCNN3 KCTD15 KCTD18 KDM3A KDM3B KIAA0825 KIAA1549 KIF3B KITLG KLHL25 KLHL26 KLHL36 KLHL5 LAMA1 LAMA3 LAMA4 LAMTOR1 LAP3 LARS2 LBP LDHB LFNG LGALS3 LGI4 LGR6 LHFPL1 LHFPL6 LIFR LIMS1 LIX1 LIX1L LOC128092249 LONRF1 LPCAT1 LPIN1 LRAT LRIG1 LRP1B LRP4 LRRC14B LRRC17 LRRC39 LRRC59 LRRC8A LTBP1 LTBP3 LYPD6 MACF1 MAGI2 MAL2 MAN1C1 MAP3K5 MAP4 MAPK12 MAPK4 MARCHF2 MASP1 MB MCC MCRIP1 MCUB MDFI MED29 MED9 MEF2A MEGF6 MEGF8 MEGF9 MEMO1 MEOX2 MEPCE METRN METTL9 MFAP4 MFN2 MGLL MICALL2 MLC1 MLLT1 MLNR MLYCD MMD2 MMP28 MNX1 MOB1A MOB1B MOCS1 MON1B MOSPD3 MRAS MRO MSI1 MSRB1 MT1A MT1E MT1F MT1G MT1H MT1M MT1X MT2A MT3 MTA1 MTFR1L MTM1 MTMR3 MTTP MTX1 MXRA8 MYBPC1 MYH15 MYOM1 MYORG MYOZ1 MYOZ2 NABP2 NACC2 NADK2 NAPRT NAT14 NCAN NCBP2 NCOA1 NCOA2 NDP NDRG2 NECAP2 NECTIN3 NEDD4 NEK4 NEK6 NEK7 NES NEU4 NIM1K NLRP2 NMI NMRK2 NOP9 NOTCH1 NOTCH2 NOTCH2NLB NOTCH2NLC NOTCH2NLR NPAS3 NPSR1 NR1H3 NR2E1 NR2F1 NR2F2 NRCAM NRG3 NRP2 NRSN2 NTM NTN3 NTRK2 NTSR2 NUDT16 NUDT3 NUMB NXT2 OBSL1 OLFM2 OPCML OR9A4 OSBPL11 OSGIN2 OTOS OTX1 P2RY2 PAH PAICS PAK4 PALLD PAMR1 PAPLN PARP3 PARVB PAXX PC PCDHB10 PCDHB11 PCDHB12 PCDHB13 PCDHB14 PCDHB3 PCDHB5 PCDHB6 PCDHB7 PCDHB8 PCDHB9 PCDHGA10 PCDHGB1 PCDHGB6 PCDHGC3 PCK1 PCTP PDCD1 PDE4D PDE7B PDE9A PDGFC PDLIM4 PDXK PEBP4 PELP1 PEX10 PEX5 PFKFB3 PGAM2 PGD PHETA1 PHEX PHF10 PHKA1 PINK1 PIP4K2C PIPOX PIRT PITPNC1 PITX2 PIWIL4 PKIG PLAAT4 PLAGL1 PLCD1 PLCZ1 PLEKHA4 PLEKHA5 PLEKHA6 PLEKHB1 PLEKHF1 PLEKHG6 PLEKHO2 PLIN1 PLIN4 PLIN5 PLOD1 PLOD2 PLPP3 PLSCR4 PLXNB1 PMEPA1 PML PMP2 PMVK PNMT PODN POFUT3 POFUT4 POLD2 POLM POLR3GL PON2 POU2AF3 POU3F2 POU4F1 PPFIBP1 PPP1R13B PPP1R13L PPP1R16A PPP1R3C PPP1R3D PPP1R3G PPP2CB PPP2R2C PPP2R5A PPP4C PRDM11 PRDX6 PREX2 PRICKLE1 PRKD1 PRL PRPS2 PRRX1 PRSS27 PRTG PRXL2A PSCA PSD2 PSENEN PTAR1 PTCH2 PTH2R PTN PTP4A3 PTPN21 PTPN9 PTPRF PTRH1 PTTG1IP PURA PWWP3A PXN PXYLP1 PYCR1 PYGM RAB11FIP2 RAB1B RAB29 RAB31 RAB34 RAB41 RAB5C RABEPK RAI2 RAMP1 RANBP3L RARA RASA4 RASA4B RASAL2 RASD1 RASL12 RASSF4 RAVER2 RBM43 RBPMS RBSN RCBTB1 REP15 REPS1 RETSAT RFTN1 RFX4 RFXANK RGMA RGPD4 RGR RGS18 RHBDF1 RHBDL1 RHCG RHNO1 RHOB RHOBTB2 RHOH RHOQ RIDA RING1 RIOX2 RIPK2 RNASE4 RNF121 RNF19A RNF215 RNF216 RNF224 RNF39 RNF44 ROBO3 ROM1 RPA2 RPE65 RPS19BP1 RSRC1 RTL6 RUBCN RXRA RYR3 S100A1 S100A13 S100A14 S100A2 S100A3 S1PR1 S1PR3 SALL2 SAMD1 SAMD11 SAMD4B SAP30L SARDH SASH1 SAYSD1 SBF2 SCAMP4 SCD5 SCN11A SDC3 SDC4 SDCBP2 SDHAF3 SDR39U1 SDS SEC14L2 SELENBP1 SEMA4B SENP3 SERPINA3 SERPINE2 SERPINI2 SFRP4 SFXN5 SGPL1 SH2D4A SH3BP2 SHARPIN SHBG SHC1 SHISA3 SHISA4 SHISA6 SIRPA SKIC2 SKIL SLC12A5 SLC13A5 SLC15A2 SLC16A14 SLC16A9 SLC18B1 SLC1A2 SLC1A3 SLC22A6 SLC24A5 SLC25A10 SLC25A18 SLC25A20 SLC25A33 SLC25A42 SLC27A5 SLC29A4 SLC2A4 SLC2A4RG SLC34A3 SLC35F2 SLC35F6 SLC35H1 SLC37A1 SLC38A3 SLC3A2 SLC44A2 SLC4A4 SLC6A1 SLC6A11 SLC7A10 SLC7A11 SLC7A5 SLITRK2 SMAD1 SMAD9 SMARCC2 SMOX SNTA1 SNX18 SNX31 SNX7 SORBS1 SOX13 SOX14 SOX2 SOX21 SOX5 SOX6 SOX9 SPACA9 SPAG16 SPATA2 SPATS2L SPEGNB SPON1 SPTBN1 SPTSSA SRGAP1 SRR SRXN1 SSPN ST6GALNAC4 ST8SIA6 STIM1 STK16 STK17B STK38L STOM STON2 STOX1 SUCLG2 SUSD2 SYCE3 SYCP2L SYNC SYNM SYNPO2 SYT7 SZRD1 TAB2 TADA3 TAF13 TAF1C TBC1D10A TBC1D20 TBC1D9B TBX3 TC2N TCAP TCERG1L TCF7L1 TCTA TFAP2D TFIP11 TGFB2 TGFBR3 TGIF1 THAP4 THSD7A TICAM1 TICAM2 TIPARP TK2 TKT TLCD1 TLCD5 TLR4 TM9SF1 TMBIM1 TMBIM6 TMDD1 TMED10 TMEM101 TMEM131 TMEM132A TMEM184B TMEM185B TMEM216 TMEM218 TMEM220 TMEM221 TMEM222 TMEM229A TMEM238L TMEM254 TMEM267 TMEM276 TMEM43 TMEM47 TMEM54 TMEM94 TMEM9B TMIGD2 TMOD2 TMPRSS3 TMUB1 TNC TNFAIP6 TNFRSF11A TNFRSF11B TNFRSF19 TNFRSF1A TNFSF12 TNNT1 TNPO2 TOB1 TOR1AIP1 TOR1AIP2 TOX TP53BP2 TPM1 TPRA1 TPST2 TRABD2A TRAF3IP2 TRAF7 TRAK1 TRDN TRIB1 TRIL TRIM25 TRIM45 TRIM47 TRIM8 TRIO TRIP6 TROAP TRPC3 TRPS1 TRPT1 TSC22D4 TSLP TSPAN12 TSR2 TSR3 TST TTN TTPA TTYH1 TTYH3 TXLNB TXN2 TYK2 UBAC1 UBQLN4 UBTD1 UCK1 UMODL1 URGCP-MRPS24 USF2 USP46 UTP14C VAMP4 VASN VCAM1 VEGFB VEGFC VOPP1 VPS13D VSIG10 VWCE WASF2 WASF3 WBP1 WDR45 WDR49 WFS1 WIF1 WLS WNT5B WSB2 WWTR1 XPO5 YAP1 YIPF6 YTHDF1 ZBED1 ZBTB21 ZDHHC3 ZFAND3 ZFHX4 ZFP36L1 ZFYVE1 ZMAT5 ZMIZ1 ZNF217 ZNF273 ZNF32 ZNF358 ZNF362 ZNF385A ZNF395 ZNF425 ZNF428 ZNF443 ZNF462 ZNF618 ZNF641 ZNF689 ZNF728 ZNF768 ZNF853 ZNRF3 ZSCAN1
Column: 41467_2026_76131_MOESM3_ESM.xlsx-Full_Gene_Lists_Concat-Astrocytes

Genes (1043): AAAS AARD AATF ABCE1 ABCF1 ABCG1 ABHD12 ABHD16A ABHD5 ABHD6 ACER3 ACP7 ACSS2 ACYP1 ACYP2 ADAM10 ADARB2 ADAT1 ADCK1 ADO ADSS2 AGAP1 AGFG1 AHSA1 AIDA AIMP2 AIP AKAP19 AKAP3 AKAP6 AKR1B15 ALCAM ALKBH2 AMD1 ANAPC5 ANGPTL2 ANK1 ANKIB1 ANKRD40 ANKRD44 ANLN ANP32A AP3B1 APIP APPBP2 ARHGAP19 ARHGEF10 ARID4B ARIH2 ARL6IP5 ARL6IP6 ARMC1 ART4 ARV1 ASB4 ASIC3 ATF4 ATG12 ATG3 ATIC ATP5ME ATP6V1E2 ATP8A1 ATPSCKMT ATXN3 AURKC AZGP1 B3GAT2 B3GNT9 BANF1 BAX BAZ2B BBIP1 BBS2 BCHE BCKDHA BIRC6 BLTP1 BMI1 BNIP3L BOLA2 BORCS5 BPNT2 BRAP BRD3 BRD7 BRD9 BRIX1 BROX BTBD16 BTF3L4 C11orf65 C11orf71 C12orf76 C18orf32 C18orf54 C1orf198 C1orf74 C21orf91 C22orf23 C2orf76 C4BPA C4orf46 C9orf85 CADM4 CAPN3 CAPN9 CARHSP1 CASC3 CASKIN2 CASP9 CATSPERE CBR4 CBX3 CC2D2B CCDC112 CCDC152 CCDC174 CCDC7 CCNB1IP1 CCNI2 CCT6B CD55 CDC42 CDH20 CDIN1 CDKL3 CDKN1B CDR2L CDT1 CENPB CENPQ CENPX CEP192 CEP350 CEP44 CEP63 CEP85 CEP97 CETN3 CFL2 CGN CHD1L CHD4 CHKA CHORDC1 CHRM5 CHTOP CHURC1 CILK1 CINP CLASP2 CLCA2 CLCC1 CLCN2 CLCN3 CLCN4 CLEC1B CLIC4 CLIP4 CLK1 CLN6 CLPX CMC2 CNDP2 CNKSR3 CNPPD1 COA4 COLGALT2 COMMD2 COMMD3 COPS2 CORO1C CORO2B COX8C CPA4 CPB2 CPD CPOX CPQ CPSF3 CRBN CRTC3 CRYAB CSE1L CSF1 CUTC CWC15 CXXC5 CXorf38 CYB5A CYP4F3 CYP7B1 DAAM2 DAZAP2 DBT DCAF16 DCAF17 DCK DCTN4 DCTN6 DCUN1D1 DDI2 DDIT3 DDO DDX39A DDX52 DENND10 DEPTOR DET1 DHFR DHPS DIO1 DIP2B DIPK1A DIPK2A DIS3L DMAC2L DMTF1 DNAJB4 DNAJC6 DNM3 DOCK1 DONSON DPF2 DPP3 DPY19L4 DPYSL2 DSCC1 DSEL DST DUS4L DUSP22 DUT DYM DYNC1I2 DYNC1LI2 DYNLT2 EBF4 EDF1 EDIL3 EEA1 EEF1E1 EEIG1 EIF1 EIF1AX EIF2AK1 EIF2B1 EIF2B3 EIF2S2 EIF3J ELAPOR2 ELF2 ELK4 ELMOD3 ELOVL5 EMC2 EML1 EML2 ENDOD1 ENOPH1 ENOX1 ENPP4 EPRS1 EQTN ERBIN ERGIC2 ERI2 ERMARD ERMP1 ESF1 ETFRF1 EVI2A EXD1 EXD2 EXOSC8 EZH1 FAHD2B FAIM FAM120B FAM120C FAM149B1 FAM171A1 FAM177A1 FAM221A FAM228B FAM24B FANCB FANCL FAT4 FBF1 FBRS FBXL3 FBXL7 FBXO38 FBXO7 FBXW10B FBXW11 FCF1 FCHSD1 FDX1 FECH FERMT2 FEZ1 FGF1 FGF7 FKTN FLVCR1 FMC1 FMC1-LUC7L2 FN3K FN3KRP FNIP1 FNTA FOXO4 FPGT FRA10AC1 FSIP2 FTCDNL1 FUT4 FXR1 GABPB2 GALC GALK1 GALNT6 GAPDHS GAREM1 GART GATC GATM GCDH GCFC2 GCLC GFER GGPS1 GIPR GLIPR2 GM2A GNAI1 GNE GNL3L GOLGA5 GOLGA8N GPATCH11 GPATCH3 GPATCH8 GPBP1L1 GPC2 GPHRB GPN3 GPR17 GPRC5B GPSM2 GSPT1 GSTZ1 GTPBP8 GUCA1B GXYLT2 H2AX H2AZ2 H2BC11 HACD2 HAUS2 HBP1 HBS1L HCFC2 HDAC2 HEATR1 HEMK2 HERC4 HES6 HEY2 HHATL HIBCH HIGD1C HIKESHI HIPK2 HIRIP3 HJV HMG20B HMGB1 HMGXB4 HNRNPA1L3 HNRNPDL HNRNPH3 HOOK3 HPF1 HROB HSD11B1 HSP90AA1 HTATIP2 HYCC1 IGBP1 IGFL2 IGSF11 IKZF2 IKZF5 IL11RA IL6ST IL9 ING4 INIP INO80E INSR INTS7 IRAK2 IRF2BP2 IST1 ITGA2 IVNS1ABP JAKMIP3 KAT5 KATNAL1 KAZN KBTBD2 KBTBD3 KCNJ2 KCTD7 KDSR KEAP1 KIAA0586 KIAA0930 KIAA1143 KICS2 KIF1B KIF1C KIF25 KIF2A KIF5B KIF6 KIFBP KIZ KLF7 KLHDC1 KLRC3 KLRC4 KLRK1 KRABD2 KRCC1 KXD1 KYAT1 LACTB2 LANCL1 LAS1L LBR LENG9 LGI3 LIMCH1 LIN54 LIPT1 LLGL1 LLGL2 LLPH LMOD1 LNPK LOC128071544 LOC128125817 LPXN LRIG2 LRP2 LRRC58 LRRC69 LRRC8D LRRCC1 LRRFIP2 LTN1 LZIC MAF1 MAP3K7 MAP4K5 MAPRE2 MARCHF1 MARCOL MARS2 MAT2A MBNL1 MBNL2 MDN1 MED14 MED30 MEGF10 MEIS1 METAP2 METTL16 METTL4 MFF MGAT5 MGME1 MID1IP1 MIF4GD MIGA1 MINAR1 MLH3 MOB3B MON2 MOSPD2 MPC1 MPHOSPH10 MRFAP1L1 MRPL18 MRPL19 MRPL22 MRPL24 MRPL43 MRPL48 MRPS22 MRPS31 MRPS9 MS4A18 MSH6 MTA2 MTDH MTHFD2L MTIF2 MTIF3 MTMR2 MTMR6 MTRR MXI1 MYCBP MYO19 MYOT NAA15 NAALADL2 NAV1 NBR1 NCAM1 NCOA3 NDE1 NELFCD NEMF NEO1 NFE2L2 NFKBIB NFU1 NFYB NGDN NHEJ1 NIPAL3 NKAIN1 NKAP NKAPL NLRP14 NMRAL1 NMUR2 NOC3L NOL12 NOL7 NR2C2AP NRBF2 NRIP2 NSL1 NSMCE2 NSUN4 NTN5 NUCKS1 NUDCD2 NUDT1 NUDT12 NXPE1 NXPE3 OARD1 OGFOD1 OMA1 OR1E2 OR7A5 OSGEPL1 OSTF1 OTUD6B OTUD7B PA2G4 PACSIN3 PAFAH1B2 PAIP2 PAK1IP1 PAK2 PALS1 PARP1 PATZ1 PCCB PCDHB16 PCGF6 PCNA PDCD10 PDCL PDE4B PDE6D PDGFRL PDP2 PET117 PEX1 PEX11G PEX2 PEX5L PFKFB1 PGBD2 PHGDH PI16 PICK1 PIGH PIGK PIGU PIN4 PJVK PKDREJ PLA2G4C PLA2G6 PLAG1 PLCL1 PLET1 PLPPR1 PLS3 PMF1 POC1B POC1B-GALNT4 POC5 POGK POGLUT1 POGLUT2 POLA1 POLDIP3 POLI POLK POLR1F POLR2C POLR2D POLR2G POLR2I POLR2M POMT2 POU3F3 PPDPF PPIE PPM1B PPP1R36 PPP1R3E PPP1R8 PPP2R3C PPWD1 PRELID3A PRH2 PRMT3 PROC PROSER1 PROX1 PRTFDC1 PRUNE2 PSAT1 PSMD11 PSMD7 PSMG4 PSTK PTBP2 PTGDS PTGES3 PTP4A1 PTPN11 PTRH2 PWP2 PXK PYROXD1 QKI QRSL1 RAB14 RAB21 RAB30 RAB33A RAB40B RAB7A RAB9A RABEP1 RABGGTB RAC1 RACGAP1 RAD21 RAD9B RAMACL RANBP1 RAP1A RAP1GDS1 RBM17 RBM34 RBM45 RBM5 RBMXL1 RBX1 RCL1 RCOR3 RECQL REEP3 RETREG1 RFC1 RFTN2 RGCC RHBDD1 RHCE RHOA RHOBTB3 RICTOR RIMOC1 RIOK3 RNF114 RNF141 RNF144A RNF167 RNF168 RNF170 RNF32 RNF5 RO60 RPL36AL RPS21 RPS26 RPS27 RRP1B RRP8 RSKR RTF2 RTL4 RTN4 RTTN RUFY3 RWDD1 SAAL1 SALL1 SAP30 SBDS SCAMP3 SCARF1 SCHIP1 SCLY SCNM1 SCRG1 SCRIB SCRN1 SCRN3 SDCCAG8 SDE2 SDHAF1 SEC22C SEC23B SEC62 SEL1L SELL SEM1 SEMA6A SEPTIN2 SEPTIN4 SERTAD4 SESTD1 SET SETD7 SETD9 SFT2D1 SFT2D2 SGCB SGK3 SGO2 SH3BGR SHISA2 SHPK SHQ1 SIKE1 SKIC3 SLC10A2 SLC10A7 SLC11A2 SLC12A2 SLC12A6 SLC13A3 SLC22A15 SLC25A13 SLC25A15 SLC25A36 SLC25A48 SLC35B2 SLC35B3 SLC38A2 SLC38A9 SLC39A11 SLC45A2 SLC45A3 SLC48A1 SLC4A9 SLC71A1 SLC7A6OS SLC9B1 SLCO1B1 SLIRP SMARCA5 SMARCC1 SMC2 SMCO3 SMPD4 SMU1 SNF8 SNRNP40 SNX11 SNX27 SNX9 SORCS2 SORL1 SOS2 SPAG9 SPANXA1 SPANXC SPART SPAST SPATA22 SPATA45 SPINK13 SPINK14 SPINK5 SPOCK3 SPOPL SPOUT1 SPPL3 SREBF1 SRFBP1 SRRM1 SS18L2 SSBP1 SSNA1 STAG3 STAMBP STAU1 STEAP1B STK39 STN1 STPG2 STRADB STRIT1 STX7 STX8 STXBP3 STYX SUOX SVBP SVIP SWT1 TAOK1 TAPT1 TARS1 TAS2R20 TAS2R31 TASOR TATDN1 TATDN3 TAX1BP3 TBC1D15 TBC1D32 TBC1D5 TCEAL7 TCEAL8 TCF12 TCP1 TCP11L2 TDRD3 TDRKH TECR TECRL TESK2 TFCP2 TGOLN2 THAP2 THAP5 THAP6 THAP9 THBS2 THEM4 THG1L TIMELESS TIMM23B TJP2 TLE4 TLK2 TMA16 TMEFF1 TMEM135 TMEM225B TMEM230 TMEM256 TMEM258 TMEM31 TMEM41B TMEM50A TMEM79 TMEM87A TMSB4Y TMTC4 TNKS TPTE TPTE2 TRAM1L1 TRAPPC10 TRAPPC6A TRIM13 TRIM2 TRIM24 TRIM61 TRIP12 TRIR TRMT10A TRMT13 TRPC4AP TRPM6 TSACC TSEN15 TSEN54 TSLIG2 TSLIG3A TTC32 TUBB4A TULP4 TUT1 TWF1 TXNIP TYW3 UBB UBE2D1 UBE2G1 UBE2R2 UBE2Z UBE4A UBE4B UBIAD1 UBL3 UBXN1 UBXN4 UCN UFL1 ULK2 UNC5C UPF3A URB2 USH1C USP12 USP13 USP16 USP30 USP32 USP38 USP48 UTP11 UXT VCAN VCF2 VIPAS39 VKORC1 VMA12 VMP1 VPS4A VPS4B VPS72 VSIG10L WASHC5 WBP4 WDFY2 WDFY3 WDR44 WDR45B WDR53 WDR83 WHRN WWC3 XAB2 XPC XRRA1 YBEY YJU2 YOD1 YWHAE YWHAQ ZBTB1 ZBTB12 ZBTB26 ZBTB37 ZBTB47 ZBTB5 ZC3H13 ZCCHC24 ZCCHC4 ZCRB1 ZFP28 ZFP69 ZFP91 ZFPL1 ZFYVE16 ZGRF1 ZHX2 ZMAT1 ZMYM5 ZMYM6 ZMYND11 ZNF146 ZNF160 ZNF174 ZNF18 ZNF225 ZNF235 ZNF24 ZNF260 ZNF286A ZNF3 ZNF300 ZNF302 ZNF322 ZNF333 ZNF367 ZNF404 ZNF451 ZNF460 ZNF485 ZNF486 ZNF506 ZNF507 ZNF518A ZNF529 ZNF555 ZNF565 ZNF570 ZNF572 ZNF611 ZNF621 ZNF622 ZNF624 ZNF644 ZNF664 ZNF678 ZNF680 ZNF708 ZNF717 ZNF727 ZNF738 ZNF81 ZNF879 ZNF92 ZNHIT6 ZSCAN21 ZSCAN29 ZSWIM6 ZW10 ZZZ3
Column: 41467_2026_76131_MOESM3_ESM.xlsx-Full_Gene_Lists_Concat-Oligodendrocytes

Genes (194): A2M ABCB1 ABCG2 ACSL5 ACVRL1 ADCY4 ADGRF5 ADGRL4 AFAP1L1 ALAS2 ALPL ANO2 APOL3 APOLD1 ARHGEF15 ARLN ATP10A BAG1 BCL6B C2CD4B CASP10 CAV1 CAVIN2 CBX2 CD34 CDA CDC42EP5 CDC45 CDH5 CHMP4A CKMT2 CLEC3A COX4I2 COXFA4L2 CRISPLD2 CXCL11 CYYR1 DEFA1 DLL4 DOCK6 ECSCR EDN1 EDNRA EEF2 EGFL7 ELOVL7 EMCN ENG ERG ERICH4 ESAM ETS1 FAM110D FAM167B FGD5 FGR FHL3 FHL5 FLI1 FLT1 FLT4 FOXC1 FOXF1 FOXL2 FOXS1 GATA2 GBP4 GGT5 GIMAP1 GIMAP1-GIMAP5 GIMAP4 GIMAP5 GIMAP6 GIMAP7 GIPC3 GJA5 GJA9 GNG11 GPR36 GPR4 GRAP GRAPL HAPLN3 HEG1 HHEX HIGD1B HRCT1 HSD17B4 HSPA12B HYAL2 ICAM2 ICAM3 IFITM1 IFNAR2 IL15RA IL32 IRAK3 ITGA1 ITGB1 ITM2A ITPR3 IZUMO4 JDP2 KANK3 KLF2 KLF4 LCN6 LIMS2 LMO2 LRRC32 MECOM MFSD2A MLKL MMP25 MMRN2 MYCT1 MYH9 MYO1C NHERF2 NKG7 NOP9 NOS3 NOSTRIN NOTCH3 OPTC OSGIN1 PABPC4L PAPSS2 PEAR1 PECAM1 PLAT PMAIP1 PODXL PPARD PROM1 PRR9 PRX PTGDR2 PTH1R PTPRB QDPR RASIP1 RBMS2 REM1 RERGL RGS5 RIN2 ROBO4 RRAS SCYGR4 SH2D2A SHE SLC16A1 SLC17A3 SLC1A7 SLC2A1 SLC35A4 SLC38A12 SLC6A12 SLC6A6 SLCO4A1 SMTN SNX17 SOX17 SOX7 SPAAR SPACA6 SRARP ST6GALNAC1 TAP2 TARP TBC1D4 TBX2 TCF15 TCN2 TDRD10 TEK TGFB1I1 TIE1 TINAGL1 TMEM102 TMEM92 TNFRSF10A TNFRSF10C TNFRSF6B TNIP1 TNS1 TNS2 TRIM41 TRIOBP TWNK VWF WNK4 ZNF366
Column: 41467_2026_76131_MOESM3_ESM.xlsx-Full_Gene_Lists_Concat-Endothelial

Genes (130): ADH1B AFF1 ALMS1 ANAPC16 ARL14EP ARSD B2M BMP1 BTN3A3 C7 CALCOCO2 CCDC117 CCL14 CCL4 CD1D CD2 CD3D CD3E CD69 CDKN1A CDKN2A CDKN2B CES1 CHRNB1 CIB1 CISH CLDN23 CMTM6 COPZ2 CPT2 CRACR2A CTNND1 CXCL12 CYP4V2 CYS1 DAP DCN DERA DESI2 DNAJC1 DYNLT4 ETV7 EZR FABP5 FAM110A FCGR2B FCGR2C FCGRT FLVCR2 FMOD FNBP1L FRZB FSTL1 GATA6 GBP5 GFI1 GINS3 GNG5 GSDMD GUCY2C GZMA GZMH HLA-C ICMT IDNK IFITM2 IFITM3 IGLL5 IL17RD IL2RA ILK IRF7 ITGA6 JCHAIN KANK1 LAMA2 LCK LPIN3 LTBP2 MDFIC MGP MRAP MRC2 MYOF MZB1 NPEPL1 OBSCN OGN ORM1 P3H1 PDLIM5 PIK3C2A PLBD1 POU2AF1 PRF1 PTGER2 PXDC1 REST RFLNB RGL2 RGL3 RIGI RILPL2 SCAMP2 SERF2 SERPING1 SIGLEC5 SLAMF7 SLC16A11 SLC7A2 SP100 SPATA12 SPMIP4 SPPL2A SUFU TAPBPL TBC1D10C TCEA3 TCF7 TGIF2 TMEM179B TMEM255B TMEM35B TNFSF10 TRIM5 TTC7A WWC2 ZFP36 ZNF599 ZNF799
Column: 41467_2026_76131_MOESM3_ESM.xlsx-Full_Gene_Lists_Concat-Other_Immune

Genes (408): AANAT AAR2 ABI3 ACSM5 ACY3 ADA2 ADAP2 ADCY7 ADGRE1 ADGRG4 ADORA3 ADPRH ADRB2 ADRB3 AIF1 ALKAL2 ALOX5AP AMDHD2 ANGEL1 ANGPTL6 ANKRD22 ANPEP AOAH APBB1IP APOBEC3C APOBEC3F APOC2 ARHGAP11B ARHGAP25 ARHGAP30 ARHGAP4 ARHGAP45 ARHGDIB ARID5A ARPC1B ARRB2 ARRDC5 ARSB B3GNT7 B4GALT1 BATF BCL2L12 BIN2 BLNK BMF BTK C11orf21 C1QA C1QB C1QC C1orf162 C2 C3 C3AR1 CANT1 CAPG CAPNS2 CAPZA1 CASP4 CCL17 CCR1 CCR5 CD109 CD4 CD5 CD6 CD74 CD9 CDC42SE1 CDCP1 CEBPA CENPO CGAS CHEK2 CIITA CLEC7A CLN3 CMKLR1 CNPY3 COQ2 CORO1B COTL1 CPED1 CRYBB1 CSF1R CSF2RA CSPG4 CSTA CTSB CTSC CTSS CX3CR1 CXCL16 CYB561A3 CYB5R3 CYBA CYBB CYFIP1 CYTH4 CYTL1 DAB2 DAPP1 DCAF15 DEF6 DEGS1 DENND1C DENND2D DENND3 DHRS9 DISC1 DOCK2 DPEP2 EBI3 EFNA4 EHBP1L1 EML3 ENTPD1 ETDC FAM111A FAM177B FBP1 FCER1G FCGR1A FCGR2A FCGR3A FERMT3 FGD2 FGD4 FMNL3 FPR1 FUT3 FXYD5 FYB1 GAA GAL3ST4 GAPT GLIPR1 GMIP GNB4 GPNMB GPR174 GPR34 GPR65 GPSM3 GPX1 GRAP2 GRN GUSB GYPC H2AC11 H2AC16 H2AC17 H2BC12 H2BC17 H2BC9 H3C11 H4C11 HAVCR2 HCK HCLS1 HCST HEXA HLA-DMA HLA-DRB5 HLA-E HPGDS HPS3 IFI16 IKBIP IKZF1 IL17RA IL1A IL23A IL4I1 IL4R IL6R INAFM2 INKA1 INPP5D IQGAP2 IRF5 ITGAL ITGAM ITGB2 ITGB7 ITPRIPL2 JAK3 JPH2 KCNE3 KCNK15 KCNN4 KCNQ1 KCTD21 KLHL6 KLRC2 LACTB LAPTM5 LAT2 LGALS3BP LGALS9 LHFPL2 LILRA1 LILRB1 LILRB4 LIMD1 LOXL3 LPAR2 LPAR5 LPAR6 LPCAT2 LRMDA LST1 LTBR LTC4S LY96 LYL1 MAF MAFB MAN2B1 MAP4K1 MAP7D3 METTL3 MILR1 MLPH MMP2 MMP3 MNDA MPEG1 MR1 MS4A3 MS4A4A MS4A6A MS4A7 MSR1 MYO1F NABP1 NAGA NCKAP1L NFAM1 NIBAN1 NIPSNAP3A NLRP3 NMNAT1 NOD1 NRROS OLFML3 OLR1 ORC5 OTULINL P2RY11 P2RY12 PALD1 PARVG PATL2 PCED1B PDGFB PDGFRA PEAK3 PHF11 PIEZO1 PIGG PIK3AP1 PIK3CG PIK3R6 PLCB2 PLXDC2 PLXND1 POLD4 PRAM1 PRRG4 PSTPIP2 PTAFR PTGER4 PTGS1 PTPN1 PTPN6 PTPRC PYCARD PYGL QSOX1 QTRT2 RAB32 RAB3IL1 RASAL3 RBM19 RBMS1 RCSD1 REEP4 RFPL4B RGS1 RGS10 RGS14 RHBDF2 RIN3 RIPK3 RNASE2 RNASE6 RNASET2 RNF115 RNPEP RNPEPL1 RPS9 RREB1 RUBCNL RUNX1 RUNX2 RUNX3 S100A11 S100Z SAMHD1 SAMSN1 SASH3 SBNO2 SCIN SCO2 SCPEP1 SELPLG SERPINB1 SFMBT2 SFN SH2B3 SH3TC1 SIGLEC1 SIGLEC7 SIGLEC9 SIK1 SIPA1 SIRPB2 SLA SLC15A3 SLC16A3 SLC17A9 SLC25A14 SLC29A3 SLC2A5 SLC2A9 SLC49A3 SLC6A2 SLC7A7 SLCO2B1 SMOC1 SMUG1 SNX10 SOCS6 SOWAHD SPI1 SPNS3 SPPL2B SPTLC3 SQOR SRD5A3 ST6GAL1 STIMATE SUCNR1 SUMF1 SUSD3 SWAP70 SYK TAGAP TAL1 TASL TBC1D22A TBXAS1 TEP1 TFEC TGFBR1 TGIF2-RAB5IF TIMD4 TLDC2 TLN1 TLR1 TLR10 TLR2 TLR3 TLR5 TLR6 TLR7 TMCO6 TMEM106A TMEM114 TMIGD3 TNFAIP2 TOR4A TPRG1 TRAF3IP3 TREM2 TREML1 TREML4 TRIM34 TRIM38 TRIM6 TSPO TWIST2 TYMP TYROBP UBA7 UCP2 VASH1 VAV1 VMO1 WAS WDFY4 WNT5A ZC3H12D ZDHHC12 ZMYND15 ZNF469 ZNRF2
Column: 41467_2026_76131_MOESM3_ESM.xlsx-Full_Gene_Lists_Concat-Macrophage_Microglia

Paper: PMC13558697 (part 1 of 2)
